Paper: PMC7261842
Gene lists read by software from the paper's tables and supplementary files (Rummagene). Names were converted to human gene symbols, whatever the organism studied; row order is not kept.

Column: DataSheet_1.docx-2-Gene_ID
Caption: GATA-3, FoxP3, and RORγt were obtained from GenBank (National Center for Biotechnology Information, NCBI; **Table S1**)  Click here for additional data file
Genes (19): ADH1C, ADH4, AKR1C1, AKR1C2, ALDH3A1, AOX1, CYP1A2, CYP2B6, CYP2C18, CYP2F1, CYP3A4, FMO1, GSTM3, GSTO2, GSTT1, SULT2A1, UGT2A1, UGT2B15, UGT2B4
